Gene lists read by software from the paper's tables and supplementary files (Rummagene). Names were converted to human gene symbols, whatever the organism studied; row order is not kept.

Genes (10): CASP3, STAT3, FGF2, SRC, HSP90AA1, MDM2, MAPK1, MAPK8, ESR1, EGFR
Column: med-2025-1194.nxml-Table_1-Targets_name

Genes (10): SRC, EGFR, AKT1, CASP3, MDM2, ESR1, STAT3, HSP90AA1, MAPK8, MAPK1
Column: med-2025-1194.nxml-Table_2-Target_name

Paper: PMC12086630
